Paper: PMC12033294
Source: Rummagene, which extracts columns of genes from supplementary tables. Genes are given as human symbols even where the study used another organism, and not in the table's order.

Column: 41598_2025_Article_99438.nxml-Table_2-Gene
Genes (22): RUNX1T1 PKLR NUP214 ATP13A2 ELAVL4 NAPRT MVP SPATA21 ZNF341 VWC2 LRRC27 EMILIN2 TMEM168 D2HGDH RBM20 TMEM143 CHST11 HNRNPUL1 MINPP1 CA14 CMKLR1 DZIP1L

Column: 41598_2025_99438_MOESM1_ESM.docx-0-Gene
Genes (20): NAPRT CHST11 DZIP1L ELAVL4 CA14 RUNX1T1 MVP EMILIN2 CMKLR1 LRRC27 VWC2 TMEM168 ZNF341 PKLR RBM20 SPATA21 NUP214 TMEM143 MINPP1 GAPDH

Column: 41598_2025_99438_MOESM3_ESM.docx-0-Symbol
Genes (119): RUNX1T1 VWC2 KBTBD3 HNRNPH3 SYP DUSP26 FAM13C EXOC3L4 PLD1 RRS1 IRF9 RPS6 TC2N LAMB3 ADGRG1 PDHA1 DSEL CFAP263 PFDN6 AOC1 MAN2C1 ASNS PKLR MRPL13 MAEA RTKN G6PD PLBD1 UVSSA GGNBP2 HDHD2 UBE2G2 DIPK1C ZNF263 UBE2D3 MEIOB SPHK1 WDR33 DRC12 SAP30 D2HGDH KRCC1 PLRG1 SYNRG LOXL3 NDUFAF5 WDR13 PDE1C KLF6 JADE1 INO80 GPATCH3 NOD2 TMEM143 ABHD18 TAFAZZIN CUL5 STAMBPL1 BGN MADD ASAH1 EFNB1 PIGQ IMPA1 AKTIP YPEL5 FLNA SPATA21 RUFY3 SLC39A10 ABCC10 PSMD1 ZC3H12C CCSER1 PRAF2 TJAP1 GDAP1L1 TKTL1 EDC4 ELF2 MSN DEDD APLN KCTD5 GPR150 RUBCNL SREK1 MAP4K5 KIAA0040 NSDHL NDRG4 MAMLD1 VRTN ARMCX1 PRDM13 ZBTB43 BTBD10 PPP1R10 SORBS1 MTMR3 SLC35G1 ZNF274 GATA1 GRAMD1C ABCD1 CLEC2A NAPRT CBY1 UCK2 EXTL2 PAQR5 NRIP3 CDK16 AMN1 RND2 SON SLC7A7 LBR TMEM135

Column: 41598_2025_99438_MOESM5_ESM.docx-0-Gene
Genes (48): ANAPC11 MYH10 MCRIP1 KDM2A PPP1R10 NRIP3 OPRM1 NFYB TSHZ2 YIPF6 SIGLEC1 SLC7A9 ZNF592 UNC13B ABCA5 CNOT1 CARHSP1 NOS2 NEU3 PHYKPL AP3D1 ADGRG5 EDC4 RGS9 CDC42EP1 MAPK8IP3 ADRA1A HIF3A ZFHX4 CHDH PIGQ KCTD17 NEK6 KIF7 TRIM41 KCNK17 HDHD2 NACC2 JADE2 FABP2 ZNF608 ZNF274 KCTD10 CREM PC CHST12 HTR3A QTGAL

Column: 41598_2025_99438_MOESM6_ESM.xlsx-Sheet1-Supplementary_Table_5_List_of_differentially_expressed_transcripts_in_Y-sperm_of_Bos_indicus_bulls_compared_to_unsorted_sperm_using_DESeq2
Genes (1809): NTF4 GK5 PDE1C SAC3D1 NSDHL TWF2 TMEM247 MKRN1 PIGZ SPSB1 RAD51B CSF2RB ST6GALNAC2 CYRIA SGPP2 CLDN15 P2RX4 PEAK3 MOG SAAL1 GCNT3 MUC21 CIDEA NDUFA12 COL13A1 SSBP1 NKX6-2 GMPS HUWE1 TBC1D25 GPAM TSC1 SEMA3E PIGC UPRT PLOD2 CCDC181 NANOG RRM2B SLC35A2 MTIF2 PANK2 PGS1 DDX39B HJURP MAK16 LCA5 TBXAS1 ZFAND4 STAM TFAP4 STKLD1 TRIM67 OPN1LW TG FMR1 DDX19A RBPJ COL16A1 ERGIC1 EIF2S3 LRRC61 N4BP2 ACOT9 RNF32 SETD7 R3HCC1L NXPE3 CDADC1 MARCHF11 RXFP3 DHTKD1 FBXW4 CAGE1 SNTB1 ITGB7 CHRNA7 HCAR1 OAZ1 IFNAR1 DEF8 UMODL1 BANF1 TOR1A NR1H4 SCRG1 GUCY1A2 PUM2 SND1 LAMA4 SAMD15 FUCA2 MRPS18A OCIAD1 TM7SF2 CAMK1G FOXN3 FBXL22 TESMIN SHANK2 ZNF385D RAB30 DPYSL2 DAPL1 ZBTB38 VPS41 TTC27 RFC2 APTX AQP11 ZNF148 TRIM16 CRABP2 TPMT ARHGEF33 HAUS7 FAM131A NIF3L1 COL4A1 DMBX1 PPID VEGFC SRXN1 MYZAP ANO5 RALGAPA2 KLC1 TMCC1 PRDX3 EFCAB14 MAP3K21 NECAB2 FIS1 BCLAF3 TPM3 SIK1 ST6GALNAC3 GRM5 CEP72 GDPD5 PIK3C2A PRMT3 AIFM1 LYPLA1 RPF2 EIF3B IFNE ATOSA ANKLE2 TNFSF13 SPAG16 CDC27 ASIC4 FXN CELF3 PLA2G4F SELE SLC22A8 TRAF3IP3 ATP1B4 SLC35G1 U2AF1L4 TMEM139 ARHGEF11 PRRC2B CXCR3 MT-ND2 PAG1 KDM4B TMEM235 OFD1 ACSF3 TRMT2B STARD3 RBM42 VPS50 KCNIP2 TUBB1 HNRNPR ZMAT1 ITPRIP PSEN1 NFYC PHEX NRK SPRYD3 ZSCAN30 DDX5 CPVL AVPI1 FAM184A ICAM2 METTL25 RASAL3 GPR183 HOOK2 CSTF2 P4HA1 HSD17B10 SHOC1 NTSR2 RAG2 MCM7 FLVCR1 RGP1 SNX3 UBE2B PPP1R1A HINT2 CTF1 RNF115 APLP2 HYDIN ZNF235 SLC27A5 GNG4 SCAP ESCO1 MYDGF RBBP8 LRRC55 ZDHHC15 TFE3 EEF1AKMT3 ADAT1 GFM2 PPP2CB SERF2 ULK2 UBE2V2 NEGR1 SETBP1 GINS2 SRY TTC22 PAQR6 ZNF174 KDM2A PDZD8 ACOT11 DLGAP1 OCIAD2 YIPF6 COL20A1 POLR1F TATDN1 NEIL3 ECM2 PDGFA ILF3 CDC50A NIFK GSPT2 KRT78 GABRG1 NEUROG3 NOC4L SPARCL1 SPAG6 PYROXD1 CCNK ERICH1 GPR176 FGF13 PRLR PLS3 CEP295NL YBX3 MS4A18 SLC33A1 ODAD4 OGFRL1 PEMT TRIM37 MINAR2 DEFB124 SLC45A2 CCDC92 FASN FAM219A TBCD FHIP2A RAB38 RAB5C CFL2 FHL1 ANAPC15 USP13 DEPTOR TRNAU1AP FAM13C MCM3 PHIP BAALC LNX1 UBQLNL USHBP1 NAA16 MTMR8 TENT4A ZNF516 IRX1 FRAT1 ADIPOQ TET2 PDP1 METTL25B RAP2C PHF2 APC HCFC1 LRRK1 CDNF TPD52L3 PDE10A PREPL KCNJ10 TTC7A MTBP RHOH FAM162B SF3B1 TUSC3 SACM1L RALBP1 CTBP1 KRT25 SNX8 LRRC59 LMBR1 DNAJC16 RPS6KA2 GDAP2 GLA NFIA TSPAN2 TSPYL5 KLHL34 SPTB CCER1 GTF2F1 LOXL1 PHTF2 RALGPS2 SCP2D1 DGAT2 IL1RAPL2 PAX6 FHL2 VEGFD SASS6 GEN1 TNRC18 LMO1 FOXP1 IL19 MYF5 ORC3 MORC3 ANKRD42 ZNF664 TMEM178A ASB15 NAA15 GGNBP2 AKR1A1 CDC7 SP140 CD101 WASF1 TUFT1 PFKL ACTR3B YPEL5 NTN4 SLA STK26 NPR3 STMN4 SRSF1 ZNF189 RSPH9 MYRF MSTO1 KCTD21 ARHGEF6 CCNY LONRF1 GPR152 FXR1 RPL37A BHLHE41 DIRAS1 FLNA CHRNA2 GCNT1 CAPN3 SLC6A8 BTBD2 SLC24A5 NARS2 KDM5A TWNK TFAP2A TRAK1 LTK SLC67A2 CNTNAP5 DENND5A IRF2BP2 RAB11FIP4 LRRFIP1 CDKN2B SPAG5 BBS2 EI24 EIF5 IL38 TMEM95 PHC2 TLK2 MPEG1 NINJ2 BMAL1 MFSD2A SLITRK4 APOA2 AMPD3 MTREX KIFC1 CETN1 DNAJC13 HSPA13 MARK3 FOXP2 VPS37A AMFR MEGF10 ZNF648 COLGALT1 MDM4 BABAM1 CEP250 HDGFL1 CHTOP ENO4 SLC6A5 EIF1AX GCA STX10 GPRASP1 STAMBPL1 PLEKHA2 SEC22B SPIN1 NWD2 SYNDIG1L CCL28 MINPP1 OPRM1 ZDHHC13 MAP7 SLC36A2 OMD CSGALNACT2 RPGR KLHL31 GCSAM DKK3 TCAF1 FABP5 KCNJ9 MAF1 NEU3 FAM241A PPT1 PDZD4 SAE1 PTCH1 POLD3 TCF7L2 RUBCNL PANX3 DIXDC1 RIPOR2 MRAP2 TOE1 PARG ANGPTL2 TNFSF4 IL22RA1 CD274 TIGD7 IKBKG OAT CPM F5 GPRC5D EMC9 CDK20 MKRN2 ZRSR2 TAP1 SMG9 SFTA2 SKP2 RC3H2 GPAT2 KCNAB2 DRAXIN CSTF2T ZNF436 RCOR2 SPTY2D1 CNKSR3 IRF3 UFSP2 FIBP SLC6A12 HIGD2A BCL2L11 ST6GALNAC1 MMD2 PRKCB SNX24 METTL13 RRH NUP214 NCMAP DLG5 DNAJC3 NMT1 MASP1 MRPS30 LDLR CDK16 PRPS2 PDYN COL11A1 PDZD11 GFOD2 COPS3 CCDC14 TAS1R1 AP2A1 PPP2R5A CXCL12 HAVCR2 USH2A SLC68A1 PCDHAC1 NPL DCDC1 HCST CHCHD2 COL12A1 CARS2 WTAP RAB3IL1 BCL6 IL17RD CC2D1A TLCD5 CFAP46 ARHGEF26 TERB2 PTCRA SLC25A53 HHIPL1 MAGIX LRCOL1 FBXO36 GALNT5 ZMPSTE24 SNRPF ZNF428 THNSL1 CFP DNAAF19 TBC1D15 RAD54B INTS10 SDHB CALCB MAPK8IP3 RPS6KB2 ZBTB46 DPM1 XAB2 PFN1 CDH6 PSMC4 GOLT1B RNF214 SLC35E4 SUPT3H ATXN2L PRSS12 MGP GNAI1 POLR2H MRTFA LIPH TTC9C MGA DAAM1 GALNT13 SPAST GMPR NECTIN1 CAMK1D UBE3C FAM170A CDKN1C TOMM20 COBLL1 HNRNPUL1 PPP1R12C UBQLN3 APEH GUCY2D ZFTA AMOT DUSP28 CNGA2 SSC5D PEX14 SIRT5 CCDC175 NCOA5 STK32C SLC6A19 PDZRN4 TCHHL1 E2F7 VWA3A TSC2 NCOA7 ADRB1 SLC19A3 CATSPER2 AP3M1 PIGT VAMP2 EIF3E CIPC SLAMF8 CHD1L TRIM54 POLA1 CHMP1B CATSPERD PIP4K2A ATXN1 ABL2 RPL10L S100A16 PLCB3 CDK4 IL32 BRF2 BPHL STK38L MXD4 HMGN2 CCDC166 CPXM2 KHDRBS3 ANKRD37 GCLC KCNK12 MEOX2 CD59 FCER1A NR5A2 TKTL1 NUP107 TAFAZZIN FAM181B ALG5 MYO1F ANGEL1 PIR DBNDD1 ACTL10 HSPA12A KCNK1 NEDD9 GKAP1 CAPN7 ZC3H13 BNIP3 SLCO5A1 SNRNP27 DCAF17 PALLD TUT7 RYK SYP EPCAM CS PLEKHB1 RNF175 MAMLD1 TRMT10A FADS3 SPRN HEYL G6PD PCDH10 MLANA NEDD4 NDUFV1 FUCA1 RPL36 SRSF10 JARID2 ZC3HAV1 PRDX4 SMIM15 IGFBP4 NAT8 RGCC BGN LRCH1 ZSCAN26 ELK4 DYNLRB1 XRCC2 CLCN5 MED28 NUAK1 MBL2 RRP1B SYVN1 MAP3K15 WWOX BMP2 PCDH18 PNCK PIEZO1 MIA2 HINFP MCPH1 DENR ANKRD6 PUS3 IVL RFC3 NHSL3 SFT2D2 MRPS15 DIS3L2 TULP3 GDPD2 SORBS1 TCF12 LRMDA TBX18 PROX1 PKNOX2 ELFN2 LRCH4 BSND SNX7 XPC STX16 ZNF177 PRKCSH TEX47 NRGN PUS1 WDR54 MED17 KLF9 SLC7A7 HEATR9 DOT1L HNRNPM CASR FGFR1 PNMA8A ABLIM2 BICC1 ZNF777 CD34 HRC SLC2A4 DAGLA ATP9A CDC14B ST8SIA5 TRAF7 PLEKHM1 ZMYND11 IL33R MPIG6B KTN1 ZCCHC18 KDM6B FAM107B UBR7 SLC25A28 RBBP6 SUN3 MAPK14 SHISA6 NSUN4 VAMP7 ASB14 MARF1 SYT7 LGSN ARHGEF4 GBF1 LMTK2 PCDH7 ZFP69 RARA LAPTM4B MORN3 SNRNP48 SYCP2L FABP7 SNIP1 ADIPOR2 SMG6 SMARCA1 TMEM11 SLC16A1 CDCA2 CHRDL1 DAG1 CPNE3 NUDT1 STOX1 BCKDK CTC1 CHD9 EOLA2 TLN2 TTLL6 UNC5D PACC1 GZMM ATP6V0A4 TTC36 SMAP2 TCF4 SGTA FRMPD2 MMGT1 IDH3G POPDC1 OOSP2 ING2 GALNT8 GPALPP1 SHC4 OTUD3 NXT2 CCR8 EVI2B HK3 ZNF550 RAB4A SOD1 RGMA AKAP3 PLA2G2F RECQL SHROOM1 EIF3F BBC3 USP35 MRPL32 GLB1L3 PTGER2 GPR155 CD70 ZBP1 DGKA CHODL SNRNP35 CPLANE2 RASGRP3 PCCA EXOSC2 SLC39A10 RBMX KLHL29 GUF1 SEPTIN12 ANKRD54 GSTM3 CLCN6 TMBIM6 BCL2 GJB4 SERPINB7 CD68 BCL2L1 LCLAT1 PLPP7 FOXO3 GRIN2B PAQR5 MACF1 DDX23 PTPA DLG1 TOR3A CHST12 OC90 SCNN1G PTPDC1 HNRNPA2B1 STK11IP CNTF MAOA PPM1A ASAH1 ERICH6B TAS2R16 ALDH6A1 CSPP1 LAMC2 HEBP2 FBXO43 RPP40 RIPK1 TSEN15 CDON SLC16A9 WDR37 TMEM161A ARRB1 SERPINE2 KLHL12 AFAP1L2 FGF6 PDCD7 IGFBP3 TRH VIPAS39 SDR9C7 ARHGEF19 ARID3C FAM50A CNP JDP2 TMEM100 ANXA11 ACAT2 CCSER1 NOVA1 IL6R GP5 UBB BZW1 GNPNAT1 MRPL3 IMPG1 PRMT1 ERCC6L2 SIT1 POLA2 PSMB11 CCDC146 SDHAF4 FAM149A CIMAP1D SNX12 UBAC1 KIF4A CDX4 NPSR1 EVA1C UBTD2 NKAIN1 CATSPER3 BNC2 CITED4 GART CENPV SERPINA6 GPATCH3 ZNF853 CTTN ACTL7A ZFP64 RPL17 UBE3D RNPEPL1 GIMAP8 DDX10 CHKA TNFAIP3 GANAB LRRK2 ARHGAP6 SPATA13 SMPD4 MYO6 CREBRF SGSM2 TMEM67 MYOCD IL31RA FRMD8 LARP4B KLHL15 NIBAN2 KIAA0319 SPACA9 ZNF365 DCAF5 E2F8 PDPR GDI1 FAM199X POFUT4 NUDT5 ZNF484 GFY BMPR2 CDKN1B ENO3 C1QTNF9 ASB7 LOXHD1 FEZ2 ZNHIT2 UNCX ACSM1 DQX1 CDK11B BCL2L10 CCDC24 PDLIM3 GRIK2 TGM6 ZNF451 TAFA2 LRRC63 B3GNT3 SGO2 EFCAB7 SEPTIN8 JCHAIN RADX CHEK1 NAP1L5 NEUROG1 ENDOV DLST NR1I3 ELF1 TNS4 ZNF274 MAD2L2 ZNHIT3 TYW5 ISM2 PHYHIPL ODAD2 TRIM35 ADAMTS20 GSDME KCNE5 RNF19B ARHGEF2 HNRNPL TIMM17B ZCCHC13 STARD13 FOS ROPN1 GPR180 STRA8 CHPT1 SPTA1 SGMS1 VGLL1 TMEM236 CLDN9 RGS9 EIF5B PDHX DGUOK PWWP2B ZAN ORAI2 ZNF629 ARL5A GRXCR1 ZNF18 NUCB2 NINJ1 AKAP11 PSMA1 KY RAB40B POLR2F FURIN AGFG2 RNASE6 NEU1 CTU1 AK6 RAI2 PSMC1 PDHA1 SLC26A3 GABPB1 WIPF1 DGKK RNF182 PDZD9 LDOC1 TBCE PROCA1 TMEM138 DHX9 NIT1 SOS2 WHR1 TEX29 KLHL6 PSMD4 AMOTL1 CCDC191 NUBP1 PPP6R3 CFAP97D1 RBMS1 CUL4A GPR20 GNG12 FRZB HMGB3 ADGRA2 CDC26 TTC16 PPIL6 PLXNA4 DLAT EDARADD RPAIN INSM2 MCCC1 PPME1 NPRL3 GALNT14 FADS1 CIDEB SYDE2 GATA1 SLC35A5 NMRK1 MYL7 DGKE PROSER3 NCAN HAUS5 CD83 CDK5RAP2 ATP6V0B ACOD1 NCOR1 CCDC22 ENPP6 CD180 AFAP1 RBM20 POLE2 PLG TMEM47 ZNF740 VGLL4 ZMYND8 SLC10A4 SMARCD1 SLC35H1 DNAJB6 TRO HTR1D MBD1 SSR4 AQP8 CCNQ RRP1 ESYT3 VXN DIDO1 LSM5 CWF19L1 SHC3 NAXE MAJIN TTC13 KCTD1 ATP6V1G3 ZDHHC23 PGAP3 TPRKB GNB3 GPR19 SUZ12 NFKBIA PHF8 TF CSNK1G1 PIWIL1 SMARCA5 TEX52 ATXN7L3B FZD5 NSMCE3 FBN2 NCOA4 ZNF638 EPB41L5 AFMID FZD6 FGF20 DPP8 LYVE1 SNCA SIX5 FAM216B SMIM8 TEDDM1 RFC1 CYRIB ODF2 PRKD3 PPP1R3F ERICH2 IRS4 CEP57L1 IL15RA PLIN3 SPMIP2 ATE1 PIGS SLC41A2 IL34 GTPBP2 S100B WDR13 NLRP5 SYNCRIP ADD3 PDE4D SRPX TMEM163 TNPO1 CCL19 C1GALT1C1 XIRP1 GPR156 FIRRM KCNJ13 MAGI1 GABRA3 FBXL18 LAYN AP4S1 MTRF1 PSAPL1 SHTN1 ATRX LRRC34 EEF2K CSRNP3 SLC4A10 IL6 ESX1 PNLIPRP3 LMAN1 EFTUD2 ZER1 CFAP96 MFAP3 GJA1 VSTM4 ZSWIM9 CDH4 HIPK3 SUCLA2 TEAD1 CCDC85B ZBTB17 SLC25A16 ECH1 CLVS2 TIMM44 PPP2R3C SLC34A1 CCNDBP1 TRAK2 WASHC4 TIMM8A IPMK PQBP1 CARNMT1 KERA CSRP2 SYCE2 GPR108 PEX10 TMEM45B BOD1L1 PLPP5 SLC25A32 RDH13 HOXC4 NSD3 SNRNP70 GRAMD2A SPP2 PNP DHRS3 RUFY2 ALDH1L2 SCFD1 CDK7 CYFIP2 MVP RASGRP4 IL12A IFT46 PAX1 LIMS1 GPR139 BTBD10 BCORL1 PRKAR1A FLYWCH1 CDC42SE2 DYRK1A GOLM1 DYRK2 PBX4 COMT ATP6V1E2 SIGLEC1 DLG2 MGRN1 OTUD1 NNT CLNK TRPM8 GOPC PAPLN JMJD1C AURKC HPGDS OSBP WRN CETN2 ST7L EHMT1 ROR1 DYNLT3 ELFN1 TRMT11 CXCR5 FRMPD1 TMEM240 DBF4 PALB2 TADA2B DOP1B EXT2 PIGA AP2M1 AMHR2 MAP3K13 ITPK1 PRSS23 SOX30 RAB9B CD7 MAP7D2 TP53RK OLR1 UBE2G2 SLC9A6 PCDH9 PCOLCE MASTL SEC62 ST7 NDRG1 CDC42BPA TAF9 GPR83 CHAF1B LPP PDCL3 SWAP70 GPR26 SLC25A26 KAT6A SLC6A4 HMGN1 SCPEP1 CRB3 PRIMPOL ADGRG6 GOLM2 TEC GAS2 SEL1L AR CTU2 NLRP13 HEATR1 UBQLN4 CLDN4 SDHAF2 RAD23A CPSF7 TCEAL1 SRL CACNA1G CLN8 CYTL1 IQCB1 SNTA1 ADAMTS13 ARMC10 MAPKAPK2 SLC22A4 PRPF19 TCEA2 GPR101 UROS SUPT4H1 GRIK4 APH1B ZNF84 PEX11G TRNP1 PAK1 TCEAL4 POC5 MS4A1 RAC3 MOCS1 ZFAND6 MAPK8 MSANTD2 TGFB1 LMNA SPATA31F3 OTOGL RHOBTB1 GLUL IL1RN THAP8 HSPA14 VWA2 GRAMD1C GPR35 ZNF397 TERF2IP COPE AK2 EEF1AKMT1 FAU NEK5 HOXB3 AXIN1 AARD AFDN PTPN12 SLC3A1 CHST4 BACE2 ARHGAP20 STOML1 SURF6 SRPRA RBM33 TRIP12 SMIM23 TRPV5 HNF4G ASB9 PRORP PGM5 ADAMTS1 ZNF579 PCCB INTS1 VPS26A CRAT MROH2A MCTS1 DHDH FAM168B ZDHHC9 IDE NAMPT MRPS33 HOGA1 GYPC CFAP43 ZNF24 EPC2 ARRDC5 ERFE ARFRP1 GNE SLC38A4 ZNF329 PEX5L MRPL44 MTA3 PDE4B PDK3 KRT4 TJAP1 GPR65 MFHAS1 GABRR2 CA5B ZNF862 DHRS7B GM2A KCNH4 GDF9 LUC7L3 FGF16 PIGH KCNN3 PLEKHS1 AHCTF1 THEM4 STMN3 ASB17 PHKB RFX3 YEATS4 PDLIM5 PCP2 LEPROTL1 HNRNPF RCAN1 TTC1 SLC1A3 MRGPRF SEMA6D CBX6 RPS5 MLH1 PTPN4 WWP1 PLA2G5 VPS33B MFN2 CCDC136 MANBA APOO GSAP TIMELESS SFT2D3 LIPE ITPR2 CSF3 ST3GAL6 NME9 SLC43A1 C2CD4C NRDE2 TAF1B C1QTNF12 CSNK1E STK40 COQ2 PRICKLE1 MICAL2 PNMA2 TMEM140 PGD RNF112 FAM163A UCK2 ELF2 RER1 DCTN1 AZGP1 ANHX MNT PATE1 TEX46 MRPL21 SCML2 GAS7 TNNT3 IBA57 NOC2L MADD CHMP1A NCF1 UTP14A MYO19 WLS MYO5B DPP4 LURAP1L RAB14 USE1 TBC1D13 MDH1B CLPB ANGEL2 CTNND1 PLXNA1 NANOS1 SLC38A11 RTKN2 IGF2 DHX57 RAD17 SMCR8 MFNG TESK2 GZMA GTF2E2 DNAI3 AIMP2 CDS1 CCDC77 PCDH17 HSPH1 MKRN2OS ATP5MC1 PPP2R5B EIF4G1 PRND CCDC149 NSMCE4A NAPEPLD PRXL2C GARIN4 EXOC6B TOM1L2 HEG1 IKBIP RABGAP1 TSPAN9 MYO18A HAPSTR1 P2RY4 SYNE2 CPO UXT ZNF514 CCDC50 FBXW11 UTP25 NADK PIP5K1B SPATS2L TAS2R40 AMN STARD10 AGGF1 TCEAL3 SMIM19 SLU7 MTMR1 CD22 SSR3 TMEM126B ZMYND12 UBAP2L FMN2 KCNE1 EPN2 ARHGEF12 AJUBA RDH12 EIF2AK1 CHST13 WDR45 GLS2 ETV6 PAQR3 POU2F1 PLXNA3 SNAI3 CD5 CALB1 RPA2 MECP2 FCHO1 FAM20B PTPN23 LY6G6C RBFOX1 BFSP2 PTGIR BTF3L4 ENTHD1 NECTIN2 CLCN3 ANKRD10 ABCA5 PRR9 FANCF TEX19 PTX3 NMU REEP4 ASGR2 SLC35D2 CLDN23 KIAA1958 IGF2BP3 SLC25A29 ZNF280D STIP1 TMEM26 RAD51AP1 ESF1 OPN1SW CHCHD6 DSC2 PARP11 EXPH5 TIMP1 CHAF1A ITIH4 PIP4P1 TMPRSS11A ZIC3 TCF24 HEY2 UBL4A OLFM4 PTGS1 L1CAM FXYD2 IGDCC4 CGNL1 MAP3K8 AZIN1 LAIR1 TCHH KCNC4 BOLL PKHD1L1 HTR7 KLF10 TNPO3 FAT2 ACKR5 SH3GL2 LRRC7 PCSK1N TADA1 RABGEF1 GFOD1 NR3C1 GAK RBMS3 MRM1 ARAP3 RAP2A ZSWIM7 MMP17 SON SPC25 PCBD2 MNMIP1 SEC16B CLDN1 NCALD APOA4 SHFL ZNF623 POLD2 SAMD4B ABCD1 B3GNT8 PRAF2 RIPK2 CCL25 GLIS1 TET3 GPR50 ZNF583 SLC2A10 MSL3 HTATSF1 EIF4A2 UQCC5 CALCR CD38 STYXL1 BHMT DENND2A CELF6 SAMD13
